Paper: PMC3774805
Source: Rummagene, which extracts columns of genes from supplementary tables. Genes are given as human symbols even where the study used another organism, and not in the table's order.

Column: pone.0074640.nxml--Cytokine
Caption: ligand, IP-10 (CXCL10), and NT-4. Cytokine production was also assessed with SearchLight Multiplex Arrays (**Table 1**)  LPS-induced cytokine release in culture supernatants of human lung explantsTNF-αIL-10IL-9IL-1βCXCL1CCL2IL-1αCCL4CXCL8GM-CSFIL-7CCL5CXCL12IL-6IL-4CXCL7IL-5CXCL5CCL1FGF-βVEGFIL-13
Genes (17): CCL1 CCL2 CCL4 CCL5 CXCL1 CXCL12 CXCL5 CXCL8 IL10 IL13 IL4 IL5 IL6 IL7 IL9 PPBP VEGFA
